Paper: PMC10611805
Gene lists read by software from the paper's tables and supplementary files (Rummagene). Names were converted to human gene symbols, whatever the organism studied; row order is not kept.

Column: 41419_2023_Article_6177.nxml--Name
Caption: regulatory inputs that control the activity of FOXO proteins come from the growth factor-dependent PI**3**  Post-Translational Modifications of the FOXO Isoforms FOXO1, 3, 4, and 6 by different enzymes that covalently modify these proteins at the listed amino acid residues [141, 142]Akt1AKT2AKT3AMPKA1AMPKA2CDK1CDK2CDK4CDK5CK1ADYRK1AERK1ERK2IKKAIKKBIKKEJNK1JNK2MST1NLKP38APim1PKACASGK1SGK2SGK3PPP2CAPRMT1p300HDAC1SIRT1SIRT2SIRT5SIRT7
Genes (28): AKT2, AKT3, CDK1, CDK2, CDK4, CDK5, CHUK, DYRK1A, EP300, HDAC1, IKBKB, IKBKE, MAPK1, MAPK3, MAPK8, MAPK9, MST1, NLK, PPP2CA, PRKACA, PRMT1, SGK1, SGK2, SGK3, SIRT1, SIRT2, SIRT5, SIRT7
